Gene lists read by software from the paper's tables and supplementary files (Rummagene). Names were converted to human gene symbols, whatever the organism studied; row order is not kept.

Genes (202): ANGPTL4 ANKDD1A ANKRD10 AP5B1 APOC1 APOH ARFGAP2 ARPC2 ARPIN-AP3S2 ARRB2 ARRDC1 ARRDC2 ATG14 ATM ATP5MC1 BAIAP2 BBOF1 BCL3 BHMT BORCS7 C11orf58 C15orf61 C17orf75 CABP1 CALCOCO2 CALR CASP8 CBX7 CCAR1 CD46 CD9 CDK10 CDS2 CFD CFLAR CLMP CLN8 COQ4 CPNE1 CRCP CRLF3 CRTC1 CSAD CSF3R CTSA CTSB CYP2E1 DAPK2 DCAF16 DCUN1D4 DENND1C DPH1 DRC3 ECHDC2 ELL ELOVL5 EMP2 ENTPD5 ERCC3 ESYT2 F12 F2 FADS1 FBXL18 FBXO31 FCF1 FGL1 FKBP5 FUT2 GATD1 GFOD2 GINS1 GMIP GNPNAT1 GNPTG GPX8 GSDMA H2AZ2 HCLS1 HFE HIF3A HLA-DOA HNRNPL HPD HSD17B12 INPP5B INTS11 IST1 ITGAX ITPR3 JMJD7 KAT8 KLC1 KLHL42 KNG1 KNSTRN LIMA1 LIPG LY6G5B LZTS2 MDM2 MDM4 MED24 MMP17 MRPS21 MRTO4 MS4A8 MTCL2 MTR MVP N4BP2L2 NAAA NDUFS1 NEIL1 NFAT5 NFIC NGEF NIBAN1 NOP58 NUP43 OGFOD3 PECAM1 PFAS PGAM5 PGD PGPEP1 PGS1 PHACTR4 PIEZO1 PILRB PKD1 PLA2G5 PLD2 PPFIA4 PPIF PPM1K PPP6R2 PRODH PRR15L PSMB2 PTGIS RABGEF1 RARS2 RBM39 RBM5 REEP2 RGL3 RHOA RNF114 RPL34 RPL37A RPS13 RPS20 RPS25 RPSA RSL1D1 RSRC2 SCNN1A SEC16A SERPINF2 SERPINH1 SFI1 SIK2 SIRAL2 SLC16A7 SLC20A2 SLC25A27 SLC35D4 SLC66A1 SMAD9 SNAP23 SNAPC4 SOAT1 SORBS3 SPTBN4 SRGAP1 SRP54 SULT1C2 TAF11 TFDP2 THBS3 TMEM170A TOM1L2 TOMM40 TPM3 TRAF1 TRIM65 TTPA TXLNG TXNDC15 TYK2 UBA7 UBE2D3 UNKL UVSSA VHL WDR73 WDR90 ZBED8L ZBTB25 ZNF254 ZNF710
Column: 13059_2021_2287_MOESM7_ESM.xlsx-Table_S6-Gene_symbol
Caption: Of the 311**7**  Additional file 7: Table S6. List of edQTL sites associated with GWAS traits

Genes (289): ABHD12 ACOX1 AGPAT1 AKR7L AMZ1 ANGPTL4 ANKLE2 ANKRD10 ANKRD52 ANKS1A AP3S2 APOC1 APOE APOH APOM ARL17B ARPC2 ARRDC2 ASB13 ASL ATG14 ATM ATP1B3 ATXN3 AXDND1 BAG6 BAIAP2 BCKDK BCL3 BMPR2 BRCA1 BRCA2 BSN C11orf65 C1QTNF12 C1orf54 CABP1 CACNA1H CALCOCO2 CAPZB CARD9 CARM1 CCL28 CD160 CD46 CDHR4 CDK10 CFDP1 CFLAR CHST6 CLIP1 CLMP CLN8 CNNM2 CREB3 CRTC1 CSF3 CSF3R CSTPP1 CTC1 CTSB CYP17A1 CYP2D7 CYP2E1 CYP3A5 DAG1 DBN1 DENND1C DEPTOR DNAH17 DNAI3 DNAJB12 DPEP1 DPH1 ECM1 EDC4 EDEM3 ELL ENSA ENTPD6 ERCC3 ERGIC3 ESYT2 F2 FADS2 FAM120A FAM120AOS FAM177A1 FAM184B FBF1 FBXL18 FBXL19 FBXO31 FBXO34 FBXO40 FBXO7 FDFT1 FGL1 FLACC1 FLII FUT2 GATD1 GFOD2 GGH GID4 GIGYF2 GIP GNA12 GPR157 GRK6 GSDMA H2AC6 H2AZ2 H3-3B HAPSTR1 HEATR3 HERC1 HFE HLA-DOA HROB HSPA8 HYCC2 ICOSLG IHO1 INPP5B INPP5E INTS11 ITGAM ITGAX ITGB7 ITPR3 KANSL1 KAT8 KIAA0319L KIF1B LATS1 LCORL LIMA1 LIN52 LINC02210-CRHR1 LIPG LRRN2 LZTS2 MAEA MANSC4 MAP3K2 MAPKBP1 MAPT MCL1 MDM2 MDM4 MED16 MED24 METTL2B MMP17 MTF1 MTR N4BP2L2 NAAA NDUFS1 NFAT5 NFIC NIBAN1 NMB NOP58 NSF NT5C2 NUP210L NUP43 OGDH PAIP1 PCBD2 PCIF1 PECAM1 PELP1 PFAS PHACTR4 PHETA2 PHF20 PIEZO1 PIK3C2B PILRA PKD1L3 PLA2G5 PLA2G7 PLXDC2 PNPLA3 POU5F1 PPFIA4 PPM1K PPP6R2 PRKAA1 PRPF3 PRR7 PRRC2A PRXL2A PSD4 PTGIS PTPN9 PUSL1 RABL2A RAI1 RBM6 RCC1 REEP2 RGL3 RHOT2 RNF114 RNF5 RPRD2 RPS20 RTF1 SCNN1A SDF4 SEC16A SEMA4B SERPINF2 SERPINH1 SIRAL2 SKAP1 SLA2 SLC12A4 SLC16A7 SLC20A2 SLC23A2 SLC25A27 SLC27A5 SLC35D4 SLC35E2B SLC9B1 SMARCAL1 SNAPC4 SNORC SORBS3 SOX6 SPATA2 SPATA33 SPPL2A SPPL3 SPTBN4 SRGAP1 SSBP4 STAT2 STX1B STX4 SULT1C2 SUPT5H SWI5 TARS2 TCTA TET1 THG1L TM4SF5 TMEM161B TMEM258 TOM1L2 TOMM40 TOP3A TRAF1 TRAIP TRIM65 TRIP11 TRPM7 TSC22D4 TTPA TXLNG TYK2 UBE2Z UNC13D UNK USP4 UVSSA WNT3 XPO7 YJU2 ZBTB1 ZBTB25 ZBTB45 ZCWPW1 ZDHHC20 ZFYVE21 ZMIZ2 ZMYM4 ZNF207 ZNF292 ZNF335 ZNF620 ZNF646 ZYG11A
Column: 13059_2021_2287_MOESM7_ESM.xlsx-Table_S6-GWAS_Gene_Symbol
Caption: Of the 311**7**  Additional file 7: Table S6. List of edQTL sites associated with GWAS traits

Genes (7): ARSA INPP5B MDM4 MRTO4 PGAM5 RPL10A SRP9
Column: 13059_2021_2287_MOESM5_ESM.xlsx-Table_S4-Gene
Caption: RNA editing site that demonstrates this type of tissue specificity is in RABGEF1 at chr7:6620**5**  Additional file 5: Table S4. List of edQTL sites with effect sizes correlated (R2 ≥ 0.5) to median ADARB1 levels across the 49 tissues

Genes (2044): AAK1 AARS1 AASDH AASS ABCB8 ABCC1 ABHD18 ABHD3 ABI2 ABR ACAA1 ACAD9 ACADM ACAP2 ACAT2 ACBD7 ACER3 ACOT8 ACOX1 ACP7 ACSF3 ACSS2 ACTN4 ACTR6 ACYP1 ADAM15 ADAM19 ADAM9 ADCY3 ADD3 ADK ADNP ADPGK ADSS2 AFF1 AFG2A AGAP9 AGMAT AGO3 AGO4 AHR AHSA1 AJUBA AK3 AKAP10 AKAP9 AKIRIN1 AKT3 ALAS1 ALCAM ALDH7A1 ALG8 ALKBH4 ALPK2 ALPK3 ALYREF AMD1 ANAPC16 ANAPC5 ANAPC7 ANKDD1A ANKIB1 ANKLE2 ANKRD10 ANKRD13A ANKRD13C ANKRD17 ANKRD24 ANKRD27 ANP32B ANXA4 ANXA6 ANXA9 AP1S3 AP2A1 AP2B1 AP3B1 AP3S2 AP4S1 AP5B1 AP5Z1 APAF1 APBB1IP APOBEC3C APOL1 APOL6 APOLD1 APPL2 ARB2A ARF4 ARFGAP2 ARHGAP11A ARHGAP17 ARHGAP26 ARID1A ARID2 ARID3A ARID4B ARIH2 ARL10 ARL15 ARL8A ARMH3 ARPC1A ARPC2 ARPIN-AP3S2 ARRDC1 ARRDC2 ARSA ARSD ASAP1 ASH1L ASH2L ASPM ATAD2 ATAD2B ATAD3B ATAD5 ATG12 ATG13 ATG14 ATG4C ATP10A ATP11A ATP11B ATP1B3 ATP2B4 ATP5F1B ATP5IF1 ATP5MC2 ATP6V0A2 ATP6V0E1 ATRX ATXN2L ATXN3 ATXN7L1 AUH AVL9 AVPI1 AXL AZIN1 B3GALNT2 B3GAT3 B3GNT3 B4GALT2 BAIAP2L1 BAX BAZ1B BAZ2A BCAM BCL2L12 BCL2L2-PABPN1 BDH1 BDP1 BEST1 BICRAL BIRC6 BIVM BKGD BLM BLOC1S2 BLTP3A BLZF1 BMPR2 BMS1 BNIP3 BPNT1 BRD8 BRD9 BRF1 BRI3BP BRIP1 BRIX1 BTBD2 BTBD3 BTBD7 BUD23 C11orf58 C14orf119 C17orf67 C1orf50 C1orf52 C21orf58 C22orf23 C2CD3 C2orf68 C2orf72 C3orf62 C5AR2 C5orf15 C6orf62 C8orf44-SGK3 C9orf40 CA5A CA5B CABIN1 CACNA1F CACNA2D1 CALCOCO2 CALHM2 CALR CAMLG CAND1 CANX CAPG CAPN15 CAPN7 CAPZA1 CARHSP1 CARM1 CASP10 CASP8 CBFA2T2 CBFB CBLC CBR4 CBX1 CBX5 CC2D1B CCAR1 CCDC120 CCDC124 CCDC125 CCDC136 CCDC138 CCDC14 CCDC18 CCDC200 CCDC57 CCDC66 CCDC88A CCHCR1 CCNB1 CCNB1IP1 CCND3 CCNI CCNK CCNYL1 CCT8 CD160 CD164 CD46 CD70 CDC25C CDC27 CDC37 CDC42BPG CDCA5 CDH1 CDK10 CDK5RAP1 CDK5RAP2 CDK7 CDS2 CDV3 CDYL CELF1 CENATAC CENPC CENPH CENPI CENPK CENPP CENPU CEP104 CEP170 CEP250 CEP78 CEP85 CEP89 CEP95 CERCAM CERS4 CERS5 CERT1 CFAP36 CFAP418 CFLAR CHAF1B CHD2 CHD7 CHD9 CHEK1 CHEK2 CHKA CHLSN CHMP1A CHMP4B CHSY3 CHTOP CIBAR1 CINP CLASP1 CLASRP CLDN18 CLEC16A CLIC4 CLINT1 CLIP1 CLK1 CLMP CLN8 CLPP CLPX CLTC CMC1 CMC2 CNIH4 CNN2 CNNM4 CNOT10 CNOT7 CNOT9 CNPY3 COA4 COG1 COG4 COMT COPS4 COPS5 COQ4 CORO1C COX18 COX5A COX7B CPM CPNE1 CPNE7 CPT1A CRK CRLF3 CROCC CRYBG2 CRYZL1 CSAD CSF3R CSNK1A1 CSNK1G2 CSNK2A1 CSTF1 CTBP2 CTDNEP1 CTDSPL2 CTNND1 CTSA CTSB CTSC CTSS CTTN CUL4B CUX1 CYB5R3 CYCS CYFIP2 CYP20A1 CYP4F3 CYRIB CYSLTR1 D2HGDH DAPK3 DARS2 DAZAP1 DCAF16 DCAF6 DCAKD DCP1A DDB2 DDHD2 DDTL DDX1 DDX39A DDX46 DDX55 DDX56 DDX59 DEF6 DELE1 DENND1A DENND4C DENND5A DENND6A DENR DERL2 DESI1 DFFA DGLUCY DHDDS DHFR DHRS4L2 DHTKD1 DHX15 DHX16 DHX32 DHX9 DIAPH1 DIAPH2 DIDO1 DLC1 DLEC1 DLGAP1 DLST DMTF1 DNAAF9 DNAH14 DNAJA1 DNAJA3 DNAJB6 DNAJC11 DNAJC21 DNAJC24 DNAJC30 DNAJC5 DNM1 DNM2 DNMT1 DNMT3B DOCK7 DOCK8 DOT1L DRC8 DRG1 DSP DSTN DTWD2 DTX3L DYNC1I2 DYNLL1 DZIP1L E4F1 EARS2 EBP EBPL ECE1 EDC3 EDEM1 EEF1D EEF2K EFNA1 EHD1 EHMT1 EIF2AK1 EIF2AK2 EIF2B1 EIF2S1 EIF2S2 EIF2S3 EIF3A EIF3B EIF3D EIF3K EIF3L EIF3M EIF4E EIF4EBP1 EIF4G3 ELF2 ELL2 ELN ELOC ELOVL5 ELP2 EMB EMC4 EMC8 EML2 ENAH ENDOV ENO1 ENO3 ENOPH1 ENOSF1 ENSA ENTR1 EP300 EPB41L5 EPCAM EPRS1 ERAP1 ERC1 ERCC3 ERGIC1 ERGIC3 ERO1A ERP29 ESCO1 ESYT2 EWSR1 EXO1 EXOC1 EXOC3 EXOC4 EXOG EXOSC1 EXOSC10 EXOSC2 EXT1 EZH2 EZR F11R FAABTP FADS2 FAF1 FAM111A FAM120A FAM120AOS FAM133B FAM135A FAM161A FAM168B FAM180A FAM193A FAM20B FAM219A FANCI FANCL FAR1 FAR2 FARP2 FBH1 FBXL3 FBXL4 FBXO11 FBXO34 FBXW2 FBXW7 FBXW8 FCF1 FCGRT FCHSD2 FDFT1 FDPS FDX1 FGD6 FHDC1 FIP1L1 FIS1 FITM2 FKBP3 FKBP5 FKBP8 FLNB FLOT1 FNBP4 FNDC3B FNTA FOCAD FOXJ3 FOXK2 FOXO3 FOXP1 FOXP2 FOXRED2 FPGS FRG1 FRMD8 FRYL FSCN1 FSTL1 FXR1 FXR2 GAB2 GABARAPL1 GABPB2 GALNT15 GANC GAPVD1 GARRE1 GART GATA3 GATAD2A GATAD2B GATC GATD1 GBF1 GCDH GCLC GCNT1 GDPD1 GEMIN6 GFM2 GFOD2 GFPT1 GGA2 GGCX GGNBP2 GID8 GINM1 GINS1 GIPC1 GJC1 GK5 GLE1 GLIPR1 GLMN GLO1 GLOD4 GM2A GMPS GNA12 GNAI3 GNB1 GNB4 GNE GNL3 GNL3L GNPTG GOLGA2 GOLGA3 GOLPH3 GON4L GORASP2 GP1BA GPBP1 GPBP1L1 GPCPD1 GPI GPN2 GPR107 GPR157 GPR173 GPR68 GPSM2 GPT2 GRAMD2A GRAMD2B GREB1L GRHL1 GRIN3B GRPEL1 GRSF1 GSK3A GSN GSPT1 GSR GSTCD GTF2E2 GTF2H1 GTF2H2 GTF2H2C GTF2H3 GTF3C1 GTF3C2 GTF3C6 GTPBP10 GYS1 H2AC6 H2AZ2 H2BC11 H3-3A HADHB HAPSTR1 HARS1 HAVCR1 HDAC5 HDAC9 HDIP1 HDLBP HEBP2 HECTD1 HELZ HERC4 HERC6 HFE HIKESHI HINT1 HIP1 HK1 HM13 HMBOX1 HMGCR HMGXB3 HMGXB4 HNRNPA1L2 HNRNPC HNRNPLL HNRNPM HNRNPR HOMER1 HOOK3 HP1BP3 HPS4 HSBP1L1 HSD11B1L HSD17B12 HSDL2 HSF2 HSP90B1 HSPA4 HSPA4L HSPA9 HSPD1 HSPE1-MOB4 IARS2 ICMT ICOSLG IDE IFI16 IFNAR1 IFNGR2 IFT22 IGBP1 IGF2BP2 IGF2BP3 IGF2R IKBIP IKBKB IL17RA IL17RC IL3RA IL6R ILF2 IMMP1L IMMP2L IMMT ING5 INIP INO80 INTS11 INTS15 IP6K2 IPO11 IPO7 IPPK IQCB1 IQGAP1 IRAK3 IRS1 ISCA1 IST1 ITGAE ITGAV ITGAX ITM2B ITPKA JMJD1C JMJD6 JPT1 JUP KANK2 KANSL1L KANSL3 KAT6A KAT8 KATNA1 KATNBL1 KCMF1 KCNAB1 KCNJ14 KCNQ5 KCTD13 KCTD20 KCTD9 KDM2A KDM4C KDM5A KDM5B KHDC4 KHDRBS1 KIAA0232 KIAA1143 KIAA1217 KIF1C KIFC1 KIFC3 KLHDC3 KLHL23 KLHL42 KMT2E KMT5A KNL1 KNSTRN KPNA6 KTN1 L2HGDH LACTB LAMP2 LAMTOR4 LARP4 LARS1 LATS1 LCOR LDB1 LDLR LEP LGMN LGSN LIMA1 LIN28A LMNA LONP1 LONP2 LPP LRCH3 LRIG2 LRMDA LRP11 LRPAP1 LRRC37B LRRC57 LRRN4CL LSG1 LSM11 LSM12 LSM14A LSM14B LSM7 LTBP3 LUC7L LUM LYRM2 LYRM7 LYST LZIC LZTS2 MACC1 MACF1 MAD2L1 MAFF MAGOH MAGT1 MALSU1 MAML1 MANBA MAP4K5 MAPK1IP1L MAPK6 MAPK9 MAPKAPK5 MARK3 MAST2 MASTL MATR3 MAVS MBNL1 MBOAT7 MCAT MCCC1 MCM3AP MCM4 MCM8 MCOLN2 MCUR1 MDM2 MDM4 ME1 MED12L MED13 MED13L MED15 MED17 MED18 MED24 MED25 MEF2A MEF2D MEIS3 MESD MET METAP1 METAP2 METTL16 METTL17 METTL27 METTL2A METTL2B METTL6 METTL8 MFN1 MFN2 MFSD2A MGME1 MICALL1 MICB MICU2 MIIP MILR1 MINDY1 MIOS MIS18BP1 MISFA MKNK1 MKNK2 MKRN1 MLEC MLH1 MMACHC MMADHC MMS19 MNMIP1 MOB3A MON2 MORC2 MORC3 MORF4L1 MORF4L2 MPHOSPH8 MPHOSPH9 MPP3 MPPE1 MPRIP MPV17 MRI1 MRNIP MRPL20 MRPL45 MRPL52 MRPS10 MRPS15 MRPS18C MRPS21 MRPS22 MRPS30 MRTO4 MSANTD2 MSRB1 MST1R MSTO1 MTA1 MTA3 MTCH1 MTCL1 MTCL2 MTCP1 MTDH MTERF3 MTF2 MTG2 MTHFD1L MTMR14 MTMR4 MTPAP MTRES1 MUC20 MVD MVP MX1 MYB MYBL1 MYBL2 MYH10 MYO19 MYO1F MYO5A MYO9B N4BP2L2 NAA15 NAA20 NAE1 NARF NASP NBPF1 NBPF10 NBPF11 NBPF14 NBPF15 NBPF20 NBPF3 NCAPG NCAPG2 NCAPH NCBP1 NCBP3 NCKIPSD NCLN NCOR1 NCOR2 NDC80 NDE1 NDFIP1 NDOR1 NDRG1 NDST1 NDUFA1 NDUFAB1 NDUFAF6 NDUFB1 NDUFB2 NDUFB7 NDUFC2 NDUFS1 NDUFS2 NDUFV3 NEBL NEDD4L NEGR1 NEIL1 NEK7 NEK9 NEMP1 NFAT5 NFATC2IP NFE2L2 NFE2L3 NFYC NGLY1 NHERF1 NHSL1 NIBAN1 NIBAN2 NIF3L1 NIPA2 NIPBL NISCH NKAP NKIRAS1 NKRF NLGN4Y NLRP2 NMNAT1 NMRK2 NOA1 NOCT NOL9 NOM1 NONO NOP14 NOP16 NOP58 NPEPPS NPHP3 NPIPB4 NPLOC4 NPM1 NQO1 NR2C2 NR2F6 NRDC NSD2 NSD3 NSMCE2 NSRP1 NT5C2 NUBP2 NUCB1 NUCKS1 NUDC NUDCD2 NUDT4 NUP133 NUP153 NUP155 NUP160 NUP188 NUP43 NUP50 NUP54 NUP58 NUP98 NUS1 NUSAP1 NUTF2 OAT OBSCN ODF2 OFD1 OGA OIP5 OPA3 ORC2 ORC3 ORC6 ORMDL1 OSBPL1A OSBPL2 OSBPL9 OSER1 OSGEP OSTF1 OSTM1 P2RX4 P3H4 P4HA1 P4HB PABIR3 PABPC1 PACSIN2 PAFAH1B1 PAICS PAN3 PANK2 PAPOLA PARD6B PARK7 PARP14 PARP4 PARVB PAWR PAXBP1 PBLD PBX3 PCBP2 PCCB PCGF2 PCMTD1 PCNX2 PCNX4 PCSK7 PCYT1A PDCD2L PDCD6IP PDCL PDE12 PDE4DIP PDHB PDIA3 PDIA6 PDK1 PDS5A PDSS2 PDXDC1 PDXK PDZD2 PDZD7 PEBP1 PECR PEX1 PEX11B PEX13 PEX26 PEX6 PFKFB4 PFKM PGAM5 PGD PGGT1B PGK1 PGPEP1 PGS1 PHACTR4 PHAX PHF20 PHKA2 PHLDB3 PHTF2 PHYHD1 PHYKPL PI4K2A PI4K2B PI4KA PIAS1 PIBF1 PICALM PIGO PIK3C2A PIK3CB PIP4K2B PIP5K1A PIP5K1C PITHD1 PITPNA PKN2 PKNOX1 PLA2G4C PLBD2 PLCB4 PLCD4 PLCXD1 PLD3 PLEKHA2 PLEKHA4 PLEKHB2 PLEKHG2 PLEKHM1 PLIN2 PLIN3 PLPBP PLPP5 PLS3 PLSCR1 PLTP PLXDC2 PML PMS2 PNPT1 POFUT4 POGZ POLA1 POLDIP3 POLE2 POLG2 POLH POLK POLM POLN POLR1A POLR2B POLR2J2 POLR2J3 POLR2L POLR3F POLRMT POM121C POMP POPDC1 POU2F1 POU6F1 PPA1 PPARA PPARD PPFIBP1 PPHLN1 PPIA PPIE PPIH PPIL2 PPIL4 PPME1 PPP1CB PPP1R12A PPP1R13L PPP1R2 PPP3CA PPP4C PPP4R3A PPP6R2 PPP6R3 PRDX1 PRICKLE3 PRIM1 PRIM2 PRKAR2A PRKCA PRKCI PRKCSH PRKD2 PRKDC PRKN PRKRIP1 PRORP PRPF3 PRPF38A PRR11 PRSS41 PRXL2A PSEN1 PSMA1 PSMA2 PSMA5 PSMA8 PSMB2 PSMB5 PSMC1 PSMC4 PSMD11 PSMD12 PSMD4 PSMD7 PSME3IP1 PSME4 PSPH PSPN PTBP1 PTBP3 PTCHD4 PTEN PTGES3 PTGR2 PTK2 PTP4A2 PTPN12 PTPN14 PTPN18 PTPN4 PTPRF PTPRJ PTTG1IP PUM1 PUM2 PUS1 PUS10 PXMP4 QPCTL QPRT QTRT1 R3HDM1 RAB10 RAB11FIP3 RAB11FIP4 RAB12 RAB17 RAB1A RAB25 RAB2B RAB35 RAB5A RAB5B RAB6A RAB7A RABEP1 RABEP2 RABEPK RABGAP1 RABGAP1L RABL6 RAC1 RACK1 RAD1 RAD17 RAD23B RAD51B RAD52 RAD54L RALY RANBP10 RANBP2 RANGAP1 RAP1B RARS2 RASAL2 RASSF1 RASSF3 RBBP4 RBBP9 RBCK1 RBL1 RBM25 RBM26 RBM28 RBM3 RBM34 RBM39 RBM41 RBM5 RBM6 RBMS2 RBP5 RBPJ RBSN RC3H1 RCAN3 RCC1 RCN2 RCOR1 RCOR3 RDX REC8 REEP5 REP15 REPS1 RESF1 REV1 REV3L REXO1 RFFL RFWD3 RGL3 RHBDD2 RHOA RIC1 RIF1 RILPL1 RIN2 RINL RINT1 RIOK3 RIT1 RMDN3 RNF10 RNF11 RNF114 RNF115 RNF135 RNF149 RNF168 RNF169 RNF19A RNF207 RNF213 RNF24 RNF34 RNF7 RNFT2 RNH1 RNPEP ROCK2 RPA1 RPAIN RPAP2 RPF2 RPL22 RPL23 RPL24 RPL27A RPL34 RPL37 RPL37A RPL38 RPL39 RPL5 RPL7L1 RPP14 RPS13 RPS15A RPS19 RPS20 RPS25 RPS3 RPS3A RPS6KA5 RPS8 RPS9 RPSA RPUSD4 RRAS2 RREB1 RRP36 RSBN1L RSF1 RSL1D1 RSPH3 RSRC1 RSRC2 RTCA RTKN2 RUFY1 RUFY2 RXFP1 RYBP S100PBP SACK1D SAFB SAFB2 SALL4 SAMD4A SAMD5 SAMHD1 SANBR SAPCD2 SAR1B SATL1 SBF2 SCAF1 SCAI SCAMP2 SCAMP4 SCARB1 SCARB2 SCD SCFD2 SCMH1 SCNN1A SCPEP1 SCYL3 SDHAF4 SEC11C SEC13 SEC23B SEC24B SEC31A SEC61A1 SEC61A2 SEC62 SECISBP2L SEH1L SELENOO SEMA4B SENP5 SERBP1 SERINC2 SERINC3 SERINC4 SESN2 SETD2 SETD5 SETDB2 SFI1 SFT2D1 SFT2D2 SFXN1 SGO1 SGPP1 SGTB SH2B1 SH2B2 SH2D3A SH3GL1 SH3PXD2B SHLD2 SHOC1 SIK3 SIL1 SIN3B SINHCAF SIPA1L3 SKA1 SKP1 SLBP SLC12A9 SLC16A1 SLC16A4 SLC16A5 SLC16A6 SLC17A5 SLC19A3 SLC1A5 SLC20A2 SLC23A2 SLC25A10 SLC25A16 SLC25A27 SLC25A29 SLC25A3 SLC25A33 SLC25A43 SLC25A44 SLC25A45 SLC25A53 SLC26A2 SLC2A1 SLC2A3 SLC30A4-AS1 SLC31A1 SLC33A1 SLC35A3 SLC35D4 SLC35E1 SLC35E3 SLC39A11 SLC39A14 SLC3A2 SLC44A2 SLC4A8 SLC68A1 SLC6A15 SLC71A2 SLC8A1 SLC9A7 SLF1 SLF2 SLFN12 SLIRP SLMAP SLTM SMAD3 SMAP2 SMARCA5 SMARCD2 SMC3 SMC5 SMG1 SMG6 SMIM14 SMIM15 SMN1 SMPD4 SMU1 SMURF2 SMYD3 SMYD4 SNAPC1 SNRNP200 SNRNP35 SNRNP40 SNRPA1 SNRPD2 SNRPD3 SNRPG SNTB2 SNU13 SNX14 SNX2 SNX25 SNX4 SNX5 SNX6 SOAT1 SOD2 SON SOS1 SOX13 SPAG5 SPAG9 SPATS2 SPATS2L SPC24 SPCS3 SPG11 SPG21 SPG7 SPIDR SPIN1 SPN SPPL2A SPRYD7 SPTSSA SQSTM1 SRC SRD5A1 SREBF1 SREBF2 SRFBP1 SRGAP1 SRP54 SRP9 SRPK1 SRPK2 SRPX2 SRRM1 SRSF10 SRSF4 SRSF9 SSB SSBP1 SSBP3 SSR3 SSU72 ST13 ST3GAL3 ST6GALNAC4 ST8SIA4 STAG1 STAM STARD4 STEAP1B STEEP1 STIM1 STIP1 STK17B STK32B STK32C STK38 STK39 STK4 STRAP STRBP STRIP2 STRN3 STX12 STX2 STX5 STXBP1 SUGP2 SUGT1 SULF1 SUMF2 SUMO2 SUN1 SUPT16H SUPT6H SUZ12 SYAP1 SYCP2 SYMPK SYNJ2 SYNJ2BP-COX16 SYT11 SYTL1 SZT2 TADA2A TAF13 TAF1D TAF2 TAF6 TAF8 TAF9 TAF9B TALDO1 TAOK3 TAPBP TARDBP TASOR TASOR2 TAX1BP1 TBC1D12 TBC1D16 TBC1D17 TBC1D25 TBC1D5 TBC1D9B TBK1 TCAIM TCERG1 TCF12 TCF25 TCFL5 TCP1 TCP11L1 TDRD7 TEAD1 TEFM TEP1 TESK2 TET1 TEX10 TFCP2 TFDP2 TFE3 TFR2 TFRC TGOLN2 TGS1 THAP3 THEMIS2 THOC5 TIA1 TIMM10B TIMM17A TIMM23 TIMM29 TIMM50 TIMP2 TIPE1 TIPIN TK1 TKT TLE1 TLE2 TM2D1 TM9SF1 TMBIM4 TMBIM6 TMED4 TMEM120B TMEM131 TMEM14B TMEM14C TMEM154 TMEM165 TMEM170A TMEM192 TMEM214 TMEM242 TMEM245 TMEM248 TMEM41A TMEM41B TMEM44 TMEM59 TMEM62 TMEM63A TMEM68 TMEM91 TMPO TMT1A TMTC2 TMTC4 TNFAIP8 TNFRSF10B TNIP1 TNKS2 TNNT1 TNPO2 TNPO3 TNRC18 TNRC6B TOM1L1 TOM1L2 TOMM40 TOMM70 TOP2B TOP6BL TOPBP1 TOR1AIP2 TOR1B TP53BP1 TPCN1 TPD52 TPD52L2 TPM4 TPP1 TPST1 TPST2 TRA2A TRA2B TRAF2 TRAF6 TRAM1 TRAP1 TRAPPC10 TRAPPC11 TRAPPC4 TRERF1 TRIM27 TRIM35 TRIM5 TRIM56 TRIM65 TRIO TRIP10 TRIP12 TRIP4 TRIP6 TRIR TRMT1L TRMT2B TRNAU1AP TROAP TRPC4AP TRPM7 TRUB2 TSC22D2 TSC22D4 TSEN54 TSLIG3C TSPAN14 TSR1 TTC1 TTC17 TTC28 TTC9C TTF2 TTLL4 TUBB6 TUBGCP2 TUBGCP5 TUT4 TWF1 TWSG1 TXN TXNDC15 TXNL1 TXNL4A TXNRD1 TYK2 TYRO3 TYW5 UBA1 UBA2 UBA5 UBA52 UBA6 UBAP2L UBE2B UBE2C UBE2D2 UBE2D3 UBE2E2 UBE2G1 UBE2H UBE2J1 UBE2K UBE2L3 UBE2O UBE2Q2 UBE3C UBE4B UBFD1 UBR2 UBR5 UBXN2A UBXN4 UBXN7 UEVLD UGCG UGGT1 UGGT2 UIMC1 UNK UNKL UPF3A UPF3B UPK3B UPP1 UQCRC1 UQCRH USF2 USO1 USP1 USP14 USP33 USP34 USP39 USP4 USP47 USP7 USP9X USP9Y USPL1 UVSSA VAMP3 VAMP5 VASP VAV1 VCF1 VCPKMT VDAC1 VDAC2 VGLL3 VHL VMP1 VPS29 VPS35L VPS36 VPS37B VPS41 VPS45 VPS4A VPS51 VPS53 VTI1A WAC WAPL WARS1 WDHD1 WDR12 WDR20 WDR26 WDR31 WDR4 WDR43 WDR45B WDR5 WDR55 WDR6 WDR74 WDR75 WDR76 WDR83 WDSUB1 WIPF2 WNK1 WNT5B WSB1 WTIP WWP2 WWTR1 XBP1 XIAP XPNPEP3 XPO1 XPO4 XPO6 XPOT XYLT1 YARS1 YBX1 YES1 YIF1B YIPF2 YIPF4 YJU2B YTHDC1 YWHAE ZBTB25 ZBTB3 ZBTB37 ZBTB4 ZBTB49 ZBTB7A ZBTB8A ZC3H11A ZC3H14 ZC3H18 ZC3H7B ZC3HC1 ZCCHC24 ZCCHC7 ZCCHC8 ZDHHC17 ZDHHC7 ZFAND2A ZFAND3 ZFC3H1 ZFP42 ZFP64 ZFP69 ZFR ZFX ZMPSTE24 ZMYM1 ZMYM2 ZNF101 ZNF114 ZNF124 ZNF141 ZNF154 ZNF160 ZNF165 ZNF169 ZNF212 ZNF234 ZNF250 ZNF251 ZNF254 ZNF263 ZNF276 ZNF283 ZNF292 ZNF320 ZNF326 ZNF337 ZNF341 ZNF346 ZNF367 ZNF395 ZNF397 ZNF417 ZNF431 ZNF432 ZNF438 ZNF440 ZNF517 ZNF526 ZNF529 ZNF543 ZNF555 ZNF557 ZNF562 ZNF568 ZNF581 ZNF587 ZNF587B ZNF589 ZNF605 ZNF609 ZNF611 ZNF621 ZNF638 ZNF639 ZNF652 ZNF655 ZNF669 ZNF674 ZNF684 ZNF69 ZNF708 ZNF714 ZNF718 ZNF738 ZNF761 ZNF780B ZNF789 ZNF791 ZNF793 ZNF813 ZNF814 ZNF829 ZNF83 ZNF84 ZNF844 ZNF846 ZNF850 ZNF852 ZNF865 ZNF875 ZNG1B ZNHIT3 ZSCAN30 ZSCAN9 ZSWIM1 ZSWIM7 ZUP1 ZXDC ZYG11B
Column: 13059_2021_2287_MOESM10_ESM.xlsx-Table_S9-Gene
Caption: identify 7293 RNA editing sites that are potential targets of a miRNA (Additional file **10**)  Additional file 10: Table S9. List of differential RNA editing sites upon miRNA perturbation

Genes (527): ABCD4 ABO ABR ACBD4 ACBD7 ACSL1 ACTG2 ADAM19 ADAM8 ADGRE2 ADHFE1 ADSS2 AGTRAP ALDH7A1 AMDHD1 ANAPC16 ANKH ANO7 AP1S3 APOBEC3A APOBEC3C APOBEC3F APOC1 APOH APOL1 AQP7 ARFGAP2 ARHGAP9 ARPC2 ARPIN-AP3S2 ARRDC1 ARRDC2 ARSA ASB11 ATG14 ATG2A ATM ATP1A2 ATP2C2 ATP8A1 AZGP1 BDH1 BICDL2 BICRAL BRF1 BST1 C1orf141 C22orf23 C3 C6orf132 CACNG8 CALCOCO2 CAMKK2 CAPN9 CASP10 CASP14 CASP8 CBS CCAR1 CCDC125 CCDC200 CCDC57 CCL28 CCN4 CCNB1IP1 CCSER1 CD46 CDH15 CDH19 CDK10 CDK5RAP1 CELA3B CELF1 CENATAC CES4A CFAP126 CFD CFLAR CGAS CHEK1 CHLSN CHRNG CHTOP CLDN18 CLPX CLSTN3 CMC2 CNDP1 CNN2 CNN3 CNPY3 COL18A1 COL4A1 COL6A2 COPB1 COQ4 COX14 CPNE1 CREB3L4 CRISPLD2 CRLF3 CRTC1 CSAD CSF3R CSRP1 CTSA CTSB CTSC CX3CL1 CYB5D2 CYCS CYP11A1 CYP4F3 CYP4F8 CYP4X1 D2HGDH DAGLB DAPK2 DCAF16 DDX55 DEGS1 DELE1 DENND1C DENND6A DFFA DGLUCY DHFR DMKN DNAAF1 DNAH17 DNAI2 DNM1 DNM1L DPH1 DPY19L2 DPYS ECHDC2 EIF2AK2 EIF2B1 ELOVL5 EMP2 ENDOV ENOSF1 EPB41 EPB41L2 ERCC3 ERH ERO1A ESRP1 ESYT2 EXOSC10 F11R FADS2 FAM180A FBH1 FCAR FCER2 FCGBP FCGRT FHDC1 FIG4 FKBP5 FN3K FRMD3 FUT2 GAB2 GABRD GALNT15 GCKR GINS1 GIPC3 GK5 GLS GOLGA3 GPX3 GPX8 GRAMD4 GRHL1 GRIN2C GRIN3B GSDMA GSDMB GSR GSTA4 GTF2H5 H2AC6 H2AZ2 H6PD HACD1 HCK HCLS1 HEBP2 HIF3A HINT1 HIRA HLA-DOA HPCAL4 HS1BP3 HSBP1L1 HSP90B1 HSPD1 ICOSLG IDH2 IFI30 IGHMBP2 IL17RA IL17RD IL1RN IL34 INPP5B IRAG1 ISG20 IST1 ITGAM ITGAX ITIH5 IYD JUP KALRN KANK3 KAT8 KCNC3 KIAA0753 KIAA1217 KLHDC8A KLHL3 KLRD1 KNL1 KNSTRN KRABD3 KRT8 LDB3 LDHA LINGO3 LITAF LONRF1 LPP LRPAP1 LRRC23 LRRC47 LSM7 LYNX1 LYRM7 LZTS2 MAP7D1 MAPK14 MARK3 MASP2 MATN2 MB MBOAT7 MCM3AP MDM4 MEFV MEIS3 MESD METTL2B METTL9 MIS12 MKNK1 MMP17 MORN1 MPRIP MREG MRI1 MRNIP MRPS21 MRTO4 MSR1 MTCH1 MTUS1 MX1 MYH11 N4BP2L1 N4BP2L2 NAAA NAP1L1 NASP NCKIPSD NCLN NCMAP NCR1 NDE1 NDUFB1 NDUFB7 NDUFV3 NECAB2 NEIL1 NFAM1 NFATC4 NGEF NIBAN1 NIPA1 NLGN2 NOM1 NOP58 NPDC1 NPLOC4 NR2C1 NSRP1 NT5C2 NT5C3B NUDT18 NVL OGFOD3 OLR1 OPRM1 OSBP2 OSCAR OSGEP P4HB PABPC1 PADI2 PAICS PARD6G PARP4 PBLD PCGF2 PCNX2 PCYT1A PDE6A PDE6C PFKP PGAM5 PGD PGPEP1 PGS1 PHACTR1 PHACTR4 PHC3 PHF10 PHLDB2 PICALM PIEZO1 PIK3IP1 PKD1 PLD2 PLEKHG2 PLIN1 PLIN4 PLK5 PLVAP PLXDC2 PML PNMA8A PPIA PPIE PPIF PPP1R12B PPP1R13L PPP6R2 PRELP PRKCSH PRPF3 PSD4 PSMA5 PSMB2 PSMD7 PTGIS PTPA PTTG1IP QSOX2 QTRT1 R3HDML RAB1A RAB36 RAD23A RAMP3 RAPGEF3 RASGRP2 RASL12 RBBP4 RESF1 REV1 RHBDD2 RHBDF2 RHOA RILPL1 RNF114 RNF115 RNF149 RNF24 RPL10A RPL13 RPL34 RPL7L1 RPS25 RPS29 RPS9 RPSA RSPH3 RSRC2 SCARB1 SCD SCEL SCNN1A SCPEP1 SDHAF4 SEC16A SELENOO SERINC3 SERPINF2 SERPINH1 SFI1 SFXN1 SH3RF2 SIGLEC16 SIRAL2 SLC12A9 SLC25A16 SLC25A23 SLC25A27 SLC25A29 SLC2A3 SLC6A7 SLC7A8 SMAD9 SMARCD2 SNRPA1 SNX21 SNX22 SOAT1 SOD2 SORBS1 SORBS3 SPG7 SPN SPTBN2 SPTLC1 SREBF2 SRP54 SRP9 SSH1 SSR3 STARD13 STARD7 STEEP1 STK10 STK17A STK32C STON1 STON1-GTF2A1L STRC STRIP2 STX2 SUN1 SUPV3L1 SYNE3 SYNRG SYTL1 TACR2 TAF1B TALDO1 TARDBP TBXA2R TCFL5 TCP11L1 TG TIMM10B TK1 TLR2 TMED4 TMEM119 TMEM170A TMEM278 TMEM41B TMEM50B TMPO TMT1A TNFRSF25 TNFSF10 TNRC18 TNS4 TOMM40 TPM3 TPM4 TPO TRAP1 TRAPPC4 TRIM27 TRIM65 TRIM9 TRIP10 TRMT9B TRNP1 TTC38 TTLL3 TTPA TULP3 TYK2 UBE2D3 ULK1 USP53 UTP23 VHL VMAC VMO1 VMP1 VPS41 WDR12 WDR83OS WDR90 WDSUB1 WEE1 WSB1 WWP1 XBP1 XPOT YJU2B ZBTB25 ZGLP1 ZNF141 ZNF234 ZNF254 ZNF283 ZNF346 ZNF431 ZNF432 ZNF440 ZNF581 ZNF586 ZNF587 ZNF594 ZNF626 ZNF7 ZNF83 ZYX
Column: 13059_2021_2287_MOESM4_ESM.xlsx-Table_S3-Gene
Caption: performed an ASED analysis to identify 1986 unique allele-specific RNA editing sites (Additional file **4**)  Additional file 4: Table S3. List of ASED sites across the 49 tissues

Genes (13): BORCS8 C4BPB C6orf132 HIF3A ITPR3 KANK1 NEIL1 NSMCE4A SORBS1 SRP9 SUMF2 TBXA2R VPS53
Column: 13059_2021_2287_MOESM6_ESM.xlsx-Table_S5-Gene
Caption: regions. We found 15 sites that create a nonsynonymous amino acid change (Additional file **6**)  Additional file 6: Table S5. List of nonsynonymous edQTL sites

Genes (726): ABHD11 ACBD4 ACBD7 ACER3 ACOT9 ACOX1 ACP7 ACSL1 ACTG2 ADAM19 ADAM8 ADGRE2 AFMID AGMAT AHR ALDH1L1 ALDH7A1 ALPL ANAPC16 ANGPTL4 ANKDD1A ANKH ANKRD16 ANKRD2 ANPEP ANXA9 AOAH AP1S3 AP2A1 AP5B1 APAF1 APOBEC3C APOBEC3F APOC1 APOD APOH APOL1 APOL6 AQP7 ARFGAP2 ARHGAP24 ARHGAP26 ARPC2 ARPIN-AP3S2 ARRB2 ARRDC1 ARRDC2 ARSA ARSD ASB11 ASPA ATAD3C ATG14 ATG2A ATM ATP13A4 ATP1B3 ATP2C2 AURKA AZGP1 BAIAP2 BCL3 BHMT BICDL2 BICRAL BORCS7 BORCS8 BPNT1 BRI3BP BTBD7 C11orf58 C15orf61 C1GALT1 C1RL C1orf141 C22orf23 C2orf68 C3 C4BPB C5 C5AR2 C6orf132 C6orf62 CABP1 CACNG8 CALCOCO2 CALR CAMKK2 CAPN8 CAPN9 CARD19 CASP10 CASP14 CASP8 CBS CBX7 CCAR1 CCDC124 CCDC200 CCL28 CCN4 CCNYL1 CD300A CD46 CD6 CD70 CD9 CDH15 CDH19 CDK10 CDK20 CDS2 CENATAC CENPH CEP104 CEP170B CERCAM CFD CFLAR CGAS CHEK1 CHKA CHRNG CHTOP CHURC1 CLEC2D CLMN CLMP CLN8 CLPX CMC2 CNDP1 CNN2 CNPY3 COL28A1 COL4A1 COL6A2 COQ4 CPNE1 CPPED1 CPT1A CRLF3 CRTC1 CSAD CSF3R CTSA CTSB CTSC CTTN CYB5D2 CYCS CYP4F3 CYP4F8 D2HGDH DAPK2 DAPK3 DCAF16 DCUN1D4 DEGS1 DENND1C DENND6A DENR DES DFFA DHFR DHTKD1 DHX34 DLG2 DMKN DNAI3 DNM1 DPH1 DRC3 DUSP12 ECHDC2 EEF1D EGR3 EIF2AK2 EIF2B1 EIF2B5 EIF2S1 EIF3M ELAPOR1 ELL ELN ELOVL5 ENOSF1 ENSA ENTPD5 EPCAM ERAP1 ERCC3 ERO1A ESRP1 ESYT2 EVI5 F11R F12 F2 FADS1 FADS2 FAM180A FAM20B FCER2 FCF1 FCGBP FDPS FGD2 FGFRL1 FGL1 FHDC1 FHIP2B FHL1 FKBP5 FRMD3 FRRS1L FUT2 FZD3 GABARAPL1 GABPB2 GABRD GALNT15 GAS2L3 GATC GATD1 GATM GDF15 GFOD2 GGA2 GINS1 GIPC3 GJC1 GK5 GLIPR1 GM2A GMIP GNE GNPTG GOLGA3 GPC1 GPR157 GPSM2 GPX8 GRHL1 GRIN2C GRIN3B GSDMA GSR GTF2H5 H2AC6 H2AZ2 H6PD HAL HAMP HCLS1 HFE HIF3A HINT1 HLA-DOA HPCAL4 HPD HS1BP3 HSP90B1 HTR2C ICMT ICOSLG IDH2 IFI44L IFNAR1 IFNAR2 IFT25 IL12RB1 IL17RA IL17RD IL1RN IL3RA IL4R INIP INPP5B INTS11 INTS15 IPPK ISG20 ITGA3 ITGAX ITIH5 ITPA ITPR3 ITSN1 IYD JRK KANK1 KANK3 KAT8 KATNBL1 KCNAB1 KCNC3 KCNJ5 KIAA0930 KIF1C KLC1 KLHDC8A KLHL42 KLRD1 KNL1 KNSTRN LAMP2 LAT2 LIMA1 LINGO3 LIPG LONP2 LPP LRCH3 LSM11 LSM7 LYNX1 LYRM7 LZTS2 MACC1 MAP7D3 MAPK14 MAPKAPK2 MASP2 MATN2 MAVS MBOAT7 MCC MCM3AP MCUR1 MDM2 MDM4 MED24 METTL2B METTL6 METTL9 MICU1 MILR1 MLLT10 MMP17 MMP25 MORF4L1 MORN1 MPHOSPH8 MPRIP MPST MREG MRI1 MRNIP MRPL15 MRPL52 MRPS10 MRPS21 MRTO4 MS4A8 MTCL2 MTDH MTR MUC20 MVP MX1 MX2 MXRA7 MYBPC1 N4BP2L2 NAAA NASP NBPF14 NBPF3 NCMAP NDE1 NDRG2 NDUFA10 NDUFB1 NDUFS1 NDUFV3 NECAB2 NEIL1 NFAM1 NFAT5 NFATC4 NFIC NGEF NIBAN1 NIPA1 NOM1 NOP58 NPDC1 NPLOC4 NPTX1 NQO2 NSMCE4A NUGGC NUP43 NUP85 NXPE1 OGFOD3 OSCAR OSGEP P2RX1 P2RX4 PABPC1 PADI2 PAICS PANK2 PAPSS2 PARD6G PATJ PCP2 PCYT1A PDE4DIP PDE7A PECR PEX1 PEX26 PFAS PGAM5 PGD PGK1 PGM3 PGPEP1 PGS1 PHACTR1 PHACTR4 PHAX PHF7 PHYHD1 PIEZO1 PKNOX1 PLA2G5 PLAC9 PLCXD1 PLD2 PLEKHA2 PLEKHB1 PLIN1 PLIN5 PLK5 PLPP2 PLXDC2 PMS2 PNPLA3 PODN POLR1E PPFIA4 PPIA PPIF PPIL2 PPM1K PPP1R12B PPP1R13L PPP1R3E PPP6R2 PRELP PRKCSH PRODH PRPSAP1 PSD4 PSIP1 PSMB2 PSPN PTGIS PXK QTRT1 RAB11FIP4 RAB1A RAB2B RAB36 RACK1 RAPGEF3 RARS2 RASA1 RASA4 RASGRP4 RASL12 RBBP4 RBBP9 RBM3 RBM39 RBM5 RBM8A RCC1 RCL1 REEP2 RFWD3 RGL3 RHBG RHOA RILPL1 RINL RNF114 RNF115 RNF149 RNF19A RNF207 RNF24 RPAP2 RPL10A RPL13 RPL34 RPL37 RPL37A RPL7L1 RPS13 RPS15A RPS20 RPS25 RPS29 RPS9 RPSA RSL1D1 RSRC2 S100A16 SACK1D SAMD5 SAR1A SATL1 SBSPON SCARB1 SCD SCNN1A SCNN1D SCTR SDE2 SDHAF4 SEC14L1 SEC16A SELENOO SERPINF2 SERPINH1 SFI1 SFT2D2 SFXN1 SH3BP2 SHE SIGLEC16 SIGLEC9 SIK2 SIRAL2 SLC12A9 SLC19A3 SLC20A2 SLC25A23 SLC25A27 SLC25A29 SLC25A3 SLC25A32 SLC25A43 SLC2A3 SLC35D4 SLC35E1 SLC35E2B SLC35F5 SLC38A10 SLC43A2 SLC52A3 SLC5A11 SLC66A1 SLC6A11 SLC6A7 SLC7A2 SMAD9 SMPD4 SMYD4 SNAPC1 SNAPC4 SNRPD3 SNX1 SNX21 SNX22 SOAT1 SOD2 SORBS1 SORBS3 SPACA9 SPAG9 SPC24 SPCS3 SPDYE3 SPG7 SPN SPON2 SPRING1 SPRYD7 SPTBN2 SPTBN4 SRCIN1 SRGAP1 SRP54 SRP9 SSH1 SSR3 STAT3 STEEP1 STK32C STK35 STK38 STON1 STPG1 STRIP2 STX4 SULT1C2 SUMF2 SYAP1 SYNRG SYP SYTL1 TACC1 TADA2A TAF11 TAF13 TAF9B TALDO1 TAPBP TARDBP TATDN3 TBXA2R TENT2 TEP1 TG TIMM10B TIMM29 TIMM50 TIPE1 TLR2 TMED4 TMEM119 TMEM120B TMEM165 TMEM170A TMEM278 TMEM35A TMPO TMT1A TNFRSF25 TNRC18 TOM1L1 TOM1L2 TOMM40 TOMM70 TOR1B TP53 TPM3 TPM4 TPMT TPO TPRN TRAF1 TRAP1 TRAPPC4 TREM1 TRIM27 TRIM63 TRIM65 TRIM66 TRIM9 TRIP10 TRMT2B TRMT9B TRNP1 TRUB2 TTC38 TTC7A TTLL3 TTPA TVP23C TXLNG TXN TXNDC15 TYK2 TYMS UBA1 UBA7 UBE2D3 UCHL1 UGGT2 ULK1 UNKL UPB1 UPF3A USP33 USP53 UVSSA VHL VMAC VMO1 VNN2 VPS29 VPS41 VPS4A VPS53 VSIG10L WDR4 WDR90 WDSUB1 WEE1 WHRN WSB1 WSCD2 WTIP XBP1 XIAP XPOT YIPF4 YJU2B ZBED8L ZBTB25 ZC3H12D ZC3H14 ZDHHC19 ZFAND2A ZNF141 ZNF254 ZNF329 ZNF517 ZNF554 ZNF581 ZNF587 ZNF594 ZNF626 ZNF7 ZNF718 ZNF814 ZNF83 ZNF84 ZSWIM1
Column: 13059_2021_2287_MOESM3_ESM.xlsx-Table_S2-Gene
Caption: edQTL approach as the primary means to identify cis-regulated RNA editing events and found **3**  Additional file 3: Table S2. List of edQTL sites across the 49 tissues

Genes (151): ABHD11 ACOX1 AP2A1 AP5B1 APOBEC3C ARPC2 ARRDC1 ASB11 ATAD3C ATG14 ATM BICDL2 BICRAL BORCS7 BORCS8 C1RL CAPN8 CASP8 CD46 CDH15 CDH19 CDK10 CENATAC CHTOP CHURC1 CMC2 COQ4 CTSA CTSB D2HGDH DCAF16 DEGS1 DFFA DHFR DNM1 DPH1 DRC3 ECHDC2 EIF2S1 ELL ENOSF1 F12 FADS1 FAM20B FHL1 FUT2 GALNT15 GAS2L3 GATC GPR157 GSR H2AZ2 HINT1 IFT25 IL17RA INPP5B KAT8 KIF1C KNSTRN LONP2 LSM7 LZTS2 MAPK14 MCC MCUR1 MDM2 MDM4 METTL2B METTL9 MRNIP MRPS10 MRPS21 MRTO4 MVP NBPF3 NDE1 NDUFV3 NEIL1 NFIC NPLOC4 NUP43 NUP85 OGFOD3 OSGEP P2RX4 PCP2 PGAM5 PGS1 PHACTR4 PIEZO1 PLCXD1 PLPP2 PPIA PPP6R2 PRKCSH RAPGEF3 RASA4 RGL3 RNF24 RPL10A RPL13 RPL7L1 RPS25 RPS9 RPSA SDHAF4 SEC16A SELENOO SIGLEC16 SIRAL2 SLC25A23 SLC25A27 SLC25A29 SLC35E2B SLC66A1 SLC6A7 SMPD4 SNX1 SORBS3 SPON2 SSR3 STEEP1 STRIP2 TAF9B TMEM120B TMEM35A TMPO TNFRSF25 TOM1L2 TRAPPC4 TRIM65 TRMT9B TTLL3 TXNDC15 TYK2 UGGT2 UVSSA VHL VMAC VPS4A VSIG10L WDR90 WDSUB1 XIAP XPOT YJU2B ZBTB25 ZC3H12D ZNF517 ZNF814 ZNF83
Column: 13059_2021_2287_MOESM8_ESM.xlsx-Table_S7-Gene
Caption: (Additional file 7: Table S6) are associated with 461 GWAS traits (LD R2 > 0.**8**)  Additional file 8: Table S7. Summary of colocalization analysis of edQTL and eQTL signals

Paper: PMC7942016
